Paper: PMC12145670
Source: Rummagene, which extracts columns of genes from supplementary tables. Genes are given as human symbols even where the study used another organism, and not in the table's order.

Column: mmc1.docx-0-Abbreviation
Genes (12): CSN1S1, ACACA, CCND1, FASN, BCL2, CSN3, BAX, SREBF1, GPRC6A, PCNA, CSN2, SCD
